Source: Rummagene, which extracts columns of genes from supplementary tables. Genes are given as human symbols even where the study used another organism, and not in the table's order.

Genes (414): A1BG, A2M, ABCA5, ACTA1, ACTB, ACTN1, ADAM28, ADAMTS16, ADIPOQ, AFM, AGT, AHNAK, AHSG, ALB, ALDOA, ALDOB, AMBP, AMY2B, ANK1, ANPEP, ANXA1, APCS, APMAP, APOA1, APOA2, APOA4, APOB, APOC1, APOC3, APOC4, APOD, APOE, APOF, APOH, APOL1, APOM, ARHGAP21, ARHGAP5, ARHGEF15, ARPC1B, ATP6V1C1, ATRN, AZGP1, B2M, B4GALT1, BAHCC1, BCHE, BCL9, BCL9L, BLVRB, BTD, C1QA, C1QB, C1QC, C1R, C1RL, C1S, C2, C3, C4A, C4B, C4BPA, C4BPB, C5, C6, C7, C8A, C8B, C8G, C9, CA1, CA2, CA3, CAMP, CAT, CAVIN2, CD14, CD163, CD44, CD5L, CEP162, CEP164, CEP290, CEP350, CES1, CETP, CFB, CFD, CFH, CFHR1, CFHR2, CFHR3, CFHR5, CFI, CFL1, CFP, CHD5, CHI3L1, CLEC3B, CLU, CMYA5, CNDP1, CNOT2, CNTLN, COL12A1, COL1A1, COL1A2, COL3A1, COL4A4, COL5A3, COL6A3, COMP, CORO1A, CP, CPB2, CPN1, CPN2, CRISP3, CRP, CST3, CTSD, CTSG, DBH, DCAF1, DDT, DDX43, DEFA3, DHX33, DIDO1, DMAP1, DNAH1, DSP, DST, DYNC1H1, ECM1, ECPAS, EFEMP1, EIF3B, ELANE, EMSY, ENO1, EPB42, ERN1, F10, F11, F12, F13A1, F13B, F2, F5, F7, F9, FABP3, FBLN1, FBXW10, FCGBP, FCGR3B, FCMR, FCN2, FCN3, FERMT3, FETUB, FGA, FGB, FGG, FGL1, FLG2, FLNA, FN1, FRAS1, FTL, GAPDH, GC, GCN1, GEN1, GGH, GLIPR2, GOLGA6L4, GP1BA, GP5, GPATCH1, GPLD1, GPX3, GSN, H2AC4, H2BC3, H4C1, HABP2, HBA1, HBB, HBD, HBG2, HEATR1, HECTD4, HERC2, HGFAC, HP, HPR, HPX, HRG, HRNR, HSPA5, HSPG2, HTT, ICAM1, IFT172, IGFALS, IGFBP2, IGFBP3, IGL, IGLL1, IKBKE, INHBC, ITGA2B, ITIH1, ITIH2, ITIH3, ITIH4, ITPR3, JCHAIN, KATNAL2, KHDC4, KHSRP, KIAA1217, KLKB1, KNG1, KRT1, KRT10, KRT14, KRT2, KRT31, KRT33B, KRT36, KRT4, KRT5, KRT6B, KRT75, KRT83, KRT85, KRT9, LBP, LCAT, LCN2, LCP1, LDHB, LGALS3BP, LPA, LRG1, LRIG1, LTA4H, LTF, LUM, MAN1A1, MAP1A, MASP1, MASP2, MB, MBL2, MEGF11, MINPP1, MKI67, MMP2, MMP9, MMRN1, MPO, MRC1, MST1, MUC16, MYH9, MYO5A, NACA, NCDN, NDUFV1, NEK4, NFE2L2, NFIB, NID1, NIPBL, NOLC1, NSRP1, NUP214, OLFM4, ORM1, ORM2, PCYOX1, PERM1, PF4, PFN1, PGLYRP1, PGLYRP2, PHLDB1, PI16, PIGR, PKHD1, PKM, PLEK, PLG, PLTP, POLQ, PON1, PON3, PPBP, PPIA, PRDX2, PRDX6, PRG2, PRG4, PRKDC, PRMT5, PROC, PROS1, PROZ, PRR14L, PRR30, PRRC2B, PRTN3, PRUNE2, PRX, PTGDS, PZP, QSOX1, RAP1B, RBP4, REG1B, REG3A, RRAGA, RYR1, S100A7, S100A8, S100A9, SAA1, SAA2, SAA4, SACS, SDK1, SELENOP, SELL, SERPINA1, SERPINA10, SERPINA3, SERPINA4, SERPINA5, SERPINA6, SERPINA7, SERPINB1, SERPINB4, SERPINC1, SERPIND1, SERPINF1, SERPINF2, SERPING1, SETD1A, SFTPB, SFTPD, SHBG, SHROOM3, SIPA1L3, SLC2A1, SLC4A1, SLK, SMC3, SMC5, SMG6, SNTG1, SPEF2, SPEN, SPP2, SPRY2, SPTA1, STARD5, STIL, STOM, SYCP2, TACC3, TAGLN2, TBC1D9B, TDRD7, TENM4, TF, TFPI, TFRC, TGFBI, THBS1, TKT, TLN1, TMC8, TMEM143, TMEM25, TNC, TPI1, TPM4, TRIM33, TSC22D2, TSKU, TTF2, TTN, TTR, TUBA3C, TUBB, TUBB1, UBR4, UGT1A4, USP8, UTP20, VASN, VCAM1, VCL, VNN1, VSIG4, VTN, VWF, XIRP1, YTHDC2, YWHAZ
Column: elife-81316-fig3-data1.xlsx-Correlation_data-plasma-Correlations_with_echinocyte_percentage; elife-81316-fig3-data1.xlsx-Correlation_data-plasma-Correlations_with_shape_ratio
Caption: Principal component analysis (PCA) performed on the metabolomics and proteomics plasma data presented in **Figure 3—source data 1**  All analyzed metabolites and proteins

Genes (812): A1BG, A2M, AARS1, ABCB6, ABHD14B, ABRAXAS2, ACAT2, ACLY, ACO1, ACOT7, ACP1, ACSL4, ACTBL2, ACTC1, ACTG1, ACTN4, ACTR1A, ADD1, ADD2, ADD3, ADH5, ADIPOQ, ADISSP, ADK, ADPRS, ADRM1, ADSL, AFM, AGO2, AGT, AHCY, AHSG, AIDA, AK1, AKR1A1, AKR1B1, AKR1C3, AKR7A2, ALAD, ALB, ALDH16A1, ALDH1A1, ALDH9A1, ALDOA, ALDOC, AMBP, AMPD3, ANK1, ANKFY1, ANXA5, ANXA7, AP2A1, AP2B1, AP2M1, APCS, APEH, APOA1, APOA2, APOA4, APOB, APOC1, APOD, APOE, APOH, APOL1, APRT, AQP1, ARF1, ARG1, ARHGAP1, ARHGDIA, ARHGDIB, ARIH2, ASL, ATG3, ATG4A, ATG7, ATIC, ATP1A1, ATP2B4, ATP6V1A, ATP6V1B2, ATP6V1D, ATP6V1G1, ATP6V1H, ATP8A2, ATRN, ATXN3, AZGP1, BABAM1, BAG6, BAX, BCAM, BLMH, BLVRA, BLVRB, BMP2K, BOLA2, BPGM, BPNT1, BROX, BSG, C1QA, C1QB, C1QC, C1R, C1S, C2, C3, C4A, C4B, C4BPA, C5, C6, C7, C8A, C8B, C8G, C9, CA1, CA2, CA3, CALR, CAND1, CAP1, CAPN1, CAPNS1, CAPZA1, CAPZA2, CAPZB, CARHSP1, CARM1, CARS1, CASP3, CAST, CAT, CBR1, CCS, CCT2, CCT3, CCT4, CCT5, CCT6A, CCT7, CCT8, CD44, CD47, CD55, CD59, CD5L, CDC37, CDC42, CDV3, CEP20, CFB, CFH, CFHR1, CFHR2, CFHR5, CFI, CFL1, CHMP4A, CHMP4B, CHMP5, CHORDC1, CLEC3B, CLIC1, CLIC2, CLIC4, CLNS1A, CLTC, CLU, CMBL, CMPK1, CMYA5, CNDP2, CNP, CNRIP1, COASY, COL1A1, COPS2, COPS3, COPS4, COPS5, COPS6, COPS7A, COPS7B, COPS8, CP, CPB2, CPN1, CPN2, CPNE1, CPNE3, CPPED1, CRLF3, CRP, CSE1L, CSNK1A1, CSNK2A1, CSNK2B, CSTB, CTPS1, CTPS2, CUL1, CUL2, CUL3, CUL4A, CYB5R3, CYRIB, CZIB, DARS1, DAZAP1, DBNL, DCTN1, DCTN2, DCTN3, DCUN1D1, DCXR, DDB1, DDI2, DDT, DENR, DERA, DHRS11, DHX9, DIAPH1, DMTN, DNAJA4, DNAJB1, DNAJB2, DNM2, DNPEP, DNPH1, DPP3, DPYSL2, DTYMK, DYNLL2, ECM1, ECPAS, EEF2, EHBP1L1, EHD1, EIF1AY, EIF2B4, EIF2S1, EIF2S3, EIF3J, EIF4A1, EIF4A2, EIF4A3, EIF4B, EIF4E, EIF4G1, EIF5, EIF5A, EIF6, ENDOD1, ENO1, ENO2, ENO3, ENOPH1, ENOSF1, EPB41, EPB42, ERMAP, ESD, ETF1, EZR, F12, F13B, F2, F9, FABP5, FAF1, FAH, FAM114A2, FASN, FBLN1, FBXO7, FCN3, FDPS, FERMT3, FETUB, FGA, FGB, FGG, FH, FKBP1A, FKBP3, FKBP4, FLG2, FLNA, FLOT1, FLOT2, FN1, FN3K, FN3KRP, FSCN1, G6PD, GALT, GAPDH, GAPVD1, GART, GBE1, GC, GCLC, GCLM, GDI1, GDI2, GET3, GFUS, GGCT, GLIPR2, GLO1, GLOD4, GLRX, GLRX3, GMFG, GMPPA, GMPPB, GMPR, GMPR2, GNAI3, GNB1, GNB2, GNPDA1, GOT1, GPI, GPS1, GPX1, GPX4, GRHPR, GSN, GSPT1, GSR, GSS, GSTM2, GSTM3, GSTO1, GSTP1, GSTT1, GTPBP1, GUK1, GYPA, HAGH, HBA1, HBB, HBD, HBE1, HBG1, HBG2, HBQ1, HBZ, HDDC2, HDDC3, HDGF, HDHD2, HEBP1, HEBP2, HGS, HINT1, HK1, HMBS, HNRNPA1, HNRNPD, HNRNPF, HNRNPH1, HNRNPK, HP, HPR, HPRT1, HPX, HRG, HRNR, HSP90AA1, HSP90AB1, HSPA1A, HSPA4, HSPA5, HSPA8, HSPB1, HSPBP1, HUWE1, IAH1, ICAM4, IDE, IDH1, IGFALS, IMPA1, IPO5, IPO7, IPO9, ISG15, IST1, ITIH1, ITIH2, ITIH3, ITIH4, ITPA, JCHAIN, KEL, KLKB1, KNG1, KPNA4, KPNA6, KPNB1, KRAS, KRT1, KRT10, KRT12, KRT13, KRT14, KRT16, KRT2, KRT3, KRT5, KRT6C, KRT9, LANCL1, LANCL2, LAP3, LASP1, LBP, LCP1, LDHA, LDHB, LGALS3, LHPP, LPA, LRG1, LTA4H, LUM, LXN, LZIC, MAP2K2, MAP2K3, MAPK1, MAPRE1, MCTS1, MDH1, METAP2, MINDY3, MPP1, MPST, MRI1, MSN, MTAP, MTG1, MTHFD1, MTPN, MVD, MYH10, MYH9, MYL12A, MYL4, NACA, NAE1, NAMPT, NANS, NAP1L1, NAP1L4, NAPA, NAPRT, NAXE, NEDD8, NHLRC2, NIF3L1, NIT1, NIT2, NME1, NME2, NPEPPS, NQO2, NR2C2AP, NSF, NSFL1C, NT5C3A, NUDCD1, NUDT4B, NUDT5, NUTF2, OLA1, OPTN, ORM1, ORM2, OSBP2, OTUB1, OXSR1, P4HB, PA2G4, PAFAH1B1, PAFAH1B2, PAFAH1B3, PAICS, PAK2, PARK7, PCBP1, PCBP2, PCMT1, PCNP, PDCD6, PDCD6IP, PDE12, PDXP, PEBP1, PEPD, PF4, PFAS, PFKL, PFKM, PFN1, PGAM1, PGD, PGK1, PGLS, PGLYRP2, PGM2, PGM2L1, PGP, PHPT1, PICALM, PIGR, PIK3C2B, PIN1, PIP4K2A, PITHD1, PITPNA, PITPNB, PKLR, PLG, PLIN3, PLSCR1, PNP, PNPO, PON1, PPA1, PPBP, PPCS, PPIA, PPIL1, PPIL3, PPM1A, PPME1, PPP1R14B, PPP1R7, PPP2CA, PPP2R1A, PPP2R1B, PPP2R5D, PPP5C, PPP6C, PPP6R1, PPP6R3, PRDX1, PRDX2, PRDX6, PREP, PRKAA1, PRKACA, PRKAR1A, PRMT1, PRMT5, PROS1, PRPS1, PRPS2, PRPSAP1, PRPSAP2, PSAT1, PSMA1, PSMA2, PSMA3, PSMA4, PSMA5, PSMA6, PSMA7, PSMB1, PSMB2, PSMB3, PSMB4, PSMB5, PSMB6, PSMB7, PSMC1, PSMC2, PSMC3, PSMC4, PSMC5, PSMC6, PSMD1, PSMD10, PSMD11, PSMD12, PSMD13, PSMD14, PSMD2, PSMD3, PSMD4, PSMD5, PSMD6, PSMD7, PSMD8, PSMD9, PSME1, PSME2, PSMF1, PSMG3, PTBP1, PTGES3, PTPA, PTPN11, PTPN7, PURA, PYCR3, PZP, QDPR, QNG1, RAB10, RAB11B, RAB1B, RAB21, RAB35, RAB3IL1, RAB5B, RAB5C, RAB6B, RAB7A, RAB8A, RAC1, RAD23A, RAD23B, RALA, RAN, RANBP1, RANGAP1, RAP1A, RAP2B, RBP4, RBX1, RDX, REXO2, RFESD, RGS10, RHAG, RHCE, RHD, RHOA, RIC8A, RIDA, RNF123, RNH1, RNPEP, RO60, ROCK2, RPIA, RPLP0, RPS17, RPS6KA3, RRM1, RTCA, RUVBL1, RUVBL2, S100A4, S100A6, S100A8, SAA1, SAA4, SBSN, SCFD1, SEC14L2, SEC14L4, SELENBP1, SERPINA1, SERPINA3, SERPINA4, SERPINA5, SERPINA6, SERPINB1, SERPINB6, SERPINC1, SERPIND1, SERPINF1, SERPINF2, SERPING1, SGTA, SH3BGRL, SH3BGRL3, SH3GLB2, SHPK, SKP1, SLC14A1, SLC16A1, SLC29A1, SLC2A1, SLC40A1, SLC43A3, SLC4A1, SLK, SMIM1, SNCA, SNX2, SOD1, SORD, SPTA1, SPTB, SRI, ST13, STAMBP, STAT5A, STIP1, STMN1, STOM, STX7, SUGT1, SYNCRIP, TAGLN2, TALDO1, TANGO2, TARS1, TBC1D24, TBCA, TBCEL, TCP1, TF, TGM2, THG1L, THOP1, TIPRL, TKFC, TKT, TLN1, TMOD1, TMT1A, TNPO1, TPI1, TPM1, TPM3, TPP2, TPT1, TRIM58, TSG101, TSN, TSNAX, TTC38, TTLL12, TTR, TUBA1B, TUBB4A, TUBB4B, TXN, TXNDC17, TXNL1, TXNRD1, UBA1, UBA3, UBA5, UBAC1, UBB, UBE2D2, UBE2I, UBE2K, UBE2L3, UBE2N, UBE2O, UBE2V1, UBE2V2, UBQLN1, UBR4, UBXN1, UCHL3, UFC1, UFM1, UGP2, UROD, UROS, USO1, USP14, USP15, USP5, USP7, USP9X, USP9Y, VASP, VCP, VPS13A, VPS4A, VTA1, VTN, VWF, WARS1, WBP2, WDR1, WDR77, WDR91, WDTC1, WIPI1, WIPI2, WNK1, XPO1, XPO4, XPO7, YARS1, YBX1, YBX3, YOD1, YWHAB, YWHAE, YWHAG, YWHAH, YWHAQ, YWHAZ, ZZEF1
Column: elife-81316-fig3-data1.xlsx-Correlation_data-RBC-Correlations_with_echinocyte_percentage; elife-81316-fig3-data1.xlsx-Correlation_data-RBC-Correlations_with_shape_ratio
Caption: Principal component analysis (PCA) performed on the metabolomics and proteomics plasma data presented in **Figure 3—source data 1**  All analyzed metabolites and proteins

Paper: PMC9767455
